Source: Rummagene, which extracts columns of genes from supplementary tables. Genes are given as human symbols even where the study used another organism, and not in the table's order.

Genes (10): ABCA1, SOD2, CXCL5, IFIT3, IBSP, TNFAIP6, SAT1, CXCL8, CXCL6, PAPPA
Column: scrt68.nxml--Gene_symbol
Caption: analysis taking advantage of the cross-species nature of our experiments. Human MSCs (5 × **1**)  The top 10 transcripts of hMSCs, up-regulated in lung after OA delivery to LPS exposed miceIFIT3TNFAIP6IL8CXCL6SOD2CXCL5SAT1IBSPPAPPAABCA1

Genes (14): IL17A, IL5, CCL2, IL7, CCL5, CXCL10, IL9, IL6, IL15, IL10, IL13, CALCA, IL4, IL2
Column: scrt68-S2.DOCX-0-CYTOKINE_CHEMOKINE
Caption: Macrophage inflammatory protein (MIP-**2**)  Additional file 2Supplemental Table S1. Levels of mouse cytokine/chemokine (pg/ml) in the BAL fluid of LPS-exposed lungs (24 h after exposure) treated with hMSCs or PBS  Click here for file

Paper: PMC3218818
